Gene lists read by software from the paper's tables and supplementary files (Rummagene). Names were converted to human gene symbols, whatever the organism studied; row order is not kept.

Genes (164): SRP9, JUN, EOMES, ACTA1, INS, CEBPD, CSF2, ALOX15, HES1, FASLG, IL13RA2, E2F1, CXCL8, PTHLH, SOD2, ETS1, GADD45B, EPOR, CCL3, LAMC1, NFATC1, FOS, FOXP3, FOSL1, IRF1, ANGPT2, PTPN1, BCL2L11, JUNB, HBG2, KLK3, IRF9, IL6, HES5, ESR1, NOS2, ID1, CYSLTR1, CSN2, HSP90B1, CBFB, SELE, KIT, AICDA, CCL11, PTCH1, EGR2, PIM1, ARG1, NFKBIA, TNFAIP3, CDKN1A, IRF4, CCN1, NR3C1, CRP, COL1A1, DUSP8, HRK, NTS, IL1R1, SOCS1, FOSL2, MYB, IL3, BCL2L1, GJA1, CCL17, CDK1, LTA, KSR1, PDGFRA, EDN1, CGA, EGR1, IGFBP1, PTGS2, CCND2, HSPA1A, ITGB3, ACHE, RAB7A, FABP4, DUSP1, IFNG, CAV1, MMP7, TCF3, CASP1, CCL4, IL18R1, ETV5, IL2RA, CHRNE, AKT3, LBP, COL24A1, BCL2, GLI1, CDKN2B, CHUK, GCK, CSRP2, ATF3, DUSP5, PPARGC1A, KRT5, A2M, GSC, MMP2, IL17A, SELP, ICAM1, KLRC3, IL18RAP, FCER2, GZMA, DAPK1, CCL2, IL17F, OSM, H2BC1, KRT17, MYC, KLK2, EGR3, CDK5R1, EPO, CISH, CCR5, DMTF1, CBLB, PIGR, CD40LG, FOXA2, BGLAP, CHRNA1, CDC25B, IL4, CYSLTR2, IL13, CCNA2, CDK6, DUSP6, CCL26, IL23A, PRF1, IL2, IL10, IL5, FCGR1A, COL3A1, IL12RB2, VCAM1, FGG, IKBKB, PENK, HLA-DRA, MMP9, IFNB1, OPRM1, GADD45G, DUSP10, FLT1
Column: 1752-0509-8-30-S6.xls-Feuil1-Supplementary_Table_5_list_of_the_649_pairs_of_genes
Caption: To generalize this key observation to any genes from the model, we randomly generated **6**  Additional file 6: Table S5List of the 649 pairs of genes randomly chosen to evaluate the association between co-expression and trajectories  Click here for file

Genes (168): THY1, EGR2, SOCS3, IGFBP1, RETNLB, CCL11, IL12RB2, IL17A, OPRM1, TCF3, TRPC6, TM7SF2, CXCL8, TGFB2, PENK, PAX6, DUSP5, PIGR, SNAI1, KRT5, COL24A1, DMTF1, OSM, IL4R, GSC, PTCH1, FLT1, CHRNA1, MT2A, CBLB, HES5, FASLG, EDN1, SERPINB5, IFNB1, TIMP1, KSR1, ITGB3, IL18R1, PIM1, NTS, NFKBIA, LAMC1, CSF2, PTHLH, SMAD7, H2BC1, TNFAIP3, HRK, HES1, INS, ARG1, MMP2, CCL4, LBP, MMP7, LTA, EGR3, IL18RAP, GLI1, HSPA1A, TNFRSF4, MEF2C, TFF3, IKBKB, IL23A, KLRC3, MMP9, RAB7A, KLK3, SOD2, FCGR1A, IL10, KLK2, TRPV1, IL4, VCAM1, CISH, MYC, FOSL2, FABP4, GZMA, ICAM1, SELE, EPOR, KIT, PLAUR, FOS, PDGFRA, JUN, TNFRSF18, PTPN1, CCNA2, CDKN1A, CDK6, DUSP1, FCER2, IL5, RNF128, GJA1, CSN2, HBG2, GCK, TNFSF11, SELP, CD40LG, VEGFA, CYSLTR2, CDK1, IL13RA2, IRF9, TAT, GADD45G, CHUK, ETS1, NR3C1, EPO, CYSLTR1, PPARGC1A, GADD45B, ID1, IRF4, IL1R1, DUSP8, E2F1, DUSP10, CHRNE, TNF, IL13, CCN1, HLA-DRA, PLA2G4A, ATF3, TLX2, IL2, PRF1, PTGS2, WWP1, BCL2L1, IFNG, TGFB1, HSP90B1, CCR5, FOXP3, ZFP36, MYB, DUSP6, PLRG1, ITCH, NFATC1, KRT17, EOMES, IL3, JUNB, IRF1, TCF4, CCL3, RB1, SRP9, NOS2, EGR1, SOCS1, ETV5, IL2RA, IL6, YWHAG, IL17F, ESR1
Column: 1752-0509-8-30-S6.xls-Feuil1-Unnamed_1

Genes (121): IGFBP1, IRF1, OSM, IL3, TNFRSF18, LBP, GDF15, GZMB, CCL2, SNAI1, GJA1, FABP4, CISH, CHRNA1, MT2A, IL4, FOSL2, GZMA, SOCS1, IRF9, KRT5, ETS1, TCF4, PTHLH, TIMP1, IL13, IL12RB2, LTA, CASP1, CD40LG, TAT, CDK1, FASLG, CXCL8, EGR1, DUSP5, MMP2, IL2, CDK5R1, COL24A1, PIM1, IFNG, CCN1, PRF1, PLAUR, PLA2G4A, IRF4, FOS, BCL2, KRT17, DUSP10, SRP9, PTP4A1, CCR5, DUSP8, KSR1, IL5, CDK6, HES1, KIT, KLRC3, NTS, ETV5, TGFB2, IL18RAP, SERPINB5, DUSP6, ANGPT2, TNFRSF4, FOXP3, TNF, RB1, IL18R1, INS, CHRNE, IL17A, FGG, PAX6, BCL2L1, TNFSF11, EPOR, ATF3, CCNA2, BGLAP, IL23A, GADD45B, EDN1, HES5, ARG1, CBFB, JUN, PENK, PPARGC1A, FLT1, CRP, DUSP1, JUNB, ZFP36, GSR, BCL2L11, MYC, ACHE, ANGPT1, CCL4, FCER2, GADD45G, DMTF1, HBG2, CSRP2, CEBPD, CCL3, TGFB1, HSP90B1, ESR1, IL1R1, CCND2, YWHAG, SELE, FOSL1, HRK, PDGFRA
Column: 1752-0509-8-30-S4.xls-Feuil1-HUGO_ID
Caption: we searched for all the signaling trajectories played according to these scenarios. We identified 1593**4**  Additional file 4: Table S3Genes with non_Smad-independent trajectories identified by CADBIOM. The Table lists genes with non-Smad-dependent trajectories. Gene names (ID) are given according to their nomenclature in the HUGO and PID databases, respectively, and are followed by their description  Click here for file

Genes (88): EDN1, DUSP1, IL13, ETV5, PDGFRA, PLA2G4A, DMTF1, CHRNE, CDK1, CCL3, SOCS1, BCL2L11, GADD45G, TNFRSF4, KIT, TCF4, SELE, DUSP5, IRF1, RB1, LBP, CDK6, ACHE, IL17A, CD40LG, MT2A, FASLG, EGR1, ARG1, CCR5, HSP90B1, CCN1, CCL4, GDF15, KLRC3, CDK5R1, IGFBP1, OSM, DUSP10, DUSP8, TAT, TGFB1, EPOR, KRT5, PPARGC1A, MYC, IL18R1, ZFP36, FOXP3, BCL2L1, COL24A1, JUNB, DUSP6, IL4, CCL2, PIM1, CHRNA1, SNAI1, TNFRSF18, KSR1, HRK, FGG, IL2, KRT17, SERPINB5, IRF4, TNFSF11, CXCL8, FCER2, CEBPD, HES1, GADD45B, YWHAG, CRP, CSRP2, CISH, IL5, FLT1, IFNA1, TIMP1, MMP2, LTA, ETS1, IRF9, JUN, SRP9, IL23A, ATF3
Column: 1752-0509-8-30-S4.xls-Feuil1-PID_ID

Paper: PMC4007780
